Gene lists read by software from the paper's tables and supplementary files (Rummagene). Names were converted to human gene symbols, whatever the organism studied; row order is not kept.

Genes (13): ATM, CDH1, CTNNB1, ERBB4, HNF1A, JAK3, KRAS, NRAS, PIK3CA, PTEN, PTPN11, RB1, TP53
Column: oncotarget-08-101591.nxml--Unnamed_0
Caption: Differences in the frequency of pathogenic and presumed pathogenic variants are highlighted in Table **2**  Frequencies of pathogenic and presumed pathogenic alterations in different age groupsTP53HNF1ACTNNB1JAK3ATMERBB4RB1PIK3CAKRASPTENNRASPTPN11CDH1

Paper: PMC5731898
